Gene lists read by software from the paper's tables and supplementary files (Rummagene). Names were converted to human gene symbols, whatever the organism studied; row order is not kept.

Genes (8): CD82 CRYBG1 DENND2B KLF6 MMP11 SDCBP ST13 ST7
Column: ADVS-9999-e76217-s001.xlsx-Index-Index; ADVS-13-e76217-s002.xlsx-Index-Index

Paper: PMC13337042
